Source: Rummagene, which extracts columns of genes from supplementary tables. Genes are given as human symbols even where the study used another organism, and not in the table's order.

Genes (22): ACTB, AKR1B1, AKR1B10, AKR1B15, AKR1C1, AKR1C2, AKR1C3, ARHGAP26, CBR3, CLYBL, CYP1A1, CYP1B1, CYP4F11, CYP4F3, GAPDH, GCLC, GCLM, HMOX1, PTGR1, SEMA5A, SOD1, SRXN1
Column: NIHMS1771411-supplement-word_doc.docx-0-A_qPCR_oligonucleotides
Caption: a Corbett-Rotor Gene 300 light cycler (Qiagen, Hilden, Germany). Oligonucleotide sequences are listed in **supplementary table 1a**

Paper: PMC8852774
